Paper: PMC11763961
Source: Rummagene, which extracts columns of genes from supplementary tables. Genes are given as human symbols even where the study used another organism, and not in the table's order.

Column: cancers-17-00165.nxml-Table_1-Target_Gene
Genes (6): TUBA1A, EGR3, AREG, TFF1, ACTB, ESR1
